Paper: PMC5100198
Source: Rummagene, which extracts columns of genes from supplementary tables. Genes are given as human symbols even where the study used another organism, and not in the table's order.

Column: 12864_2016_3169_MOESM3_ESM.xlsx-gene13_mp4_test-Unnamed_1; 12864_2016_3169_MOESM3_ESM.xlsx-Sheet1-genames
Genes (11): CALD1, NT5E, ASCC2, CREBBP, SCARB2, PIK3R5, MET, PRKG1, PLPBP, ABCC9, HS1BP3

Column: 12864_2016_3169_MOESM2_ESM.xlsx-Sheet1-Unnamed_1; 12864_2016_3169_MOESM4_ESM.xlsx-Sheet1-Unnamed_1
Genes (131): RPS21, HSD11B1, HIC1, OXSR1, CREBBP, PPP4R3A, FAM120AOS, CDH3, ST3GAL3, PTH1R, TRMT61B, KAT2B, IHH, ITFG2, DISP1, SH3BP1, OTUB1, ADAMTS19, SBF2, LARP7, DRGX, GAK, SLC18A2, MCM9, NAXD, ABCC9, TNFRSF11A, NLRP3, PIK3R5, OSBPL10, TRPM4, BCL10, PLPBP, CD7, POLR2F, SLC12A8, FICD, GFRA1, ASTN1, RBM25, SRRM1, BANK1, GNAS, COMT, PIDD1, ARHGAP27, SLC2A11, HS1BP3, LVRN, AHRR, STX3, MAT2B, CLASP1, IFI27L1, MPO, CRK, ULK2, NT5E, PIK3C2G, ARL8A, MAP2K6, KLHDC4, CSTPP1, ASXL3, ASCC2, CRTAP, EPHB2, RNF122, KCNH8, ZNF740, SPARC, SFMBT2, GSDME, SYN3, CALD1, SCARB2, RNPEP, SOX13, DBP, HBEGF, CBLC, LBP, DOCK1, GOLGA1, TSPAN18, HAO1, PRKG1, CNIH3, NAPG, TNXB, ATPSCKMT, SDHA, C6orf15, BATF2, SLC38A1, SMC2, QKI, STIL, CEP170B, THAP3, NCAM1, RNF157, MYLK, SLC30A8, SH3TC1, TAF5L, TRIO, ITPR2, HSD17B4, CACNG5, TCOF1, MYO3B, FAM81B, RGS5, DCDC2B, NMD3, MET, RECQL5, SETBP1, ATP6V1G3, CCDC88B, GABRR1, CHUK, DAB1, CFAP20DC, TPM3, TNFSF15, TMEM184A, NFIC, ITGA3, PDE1B

Column: 12864_2016_3169_MOESM5_ESM.xlsx-Sheet1-Unnamed_1
Genes (30): CFAP20DC, MYO3B, SLC30A8, MET, GSDME, LBP, SFMBT2, ASTN1, HSD17B4, CREBBP, CNIH3, NCAM1, SRRM1, SYN3, SBF2, DOCK1, QKI, DAB1, IFI27L1, ATPSCKMT, AHRR, TNXB, RNF157, ADAMTS19, TRIO, SETBP1, BANK1, OSBPL10, PRKG1, IHH

Column: 12864_2016_3169_MOESM7_ESM.xlsx-Sheet1-Table_S6_Reported_45_genes_out_of_137_genes_that_are_associated_with_the_phenotypes_in_the_analysis_or_other_CVD_related_phenotypes
Genes (44): ITPR2, ASTN1, CFAP20DC, SBF2, ABCC9, MET, GSDME, SRRM1, AHRR, NLRP3, TNXB, MAP2K6, SLC18A2, NFIC, SYN3, SMC2, QKI, LBP, BANK1, CSTPP1, CNIH3, MAT2B, ADAMTS19, SETBP1, DOCK1, MYO3B, GNAS, CDH3, SFMBT2, OSBPL10, TNFSF15, NMD3, ATPSCKMT, CREBBP, PRKG1, RNF157, DAB1, IFI27L1, SLC30A8, NCAM1, IHH, KCNH8, HSD17B4, TRIO

Column: 12864_2016_Article_3169.nxml--Causal
Caption: genetic effects, but individually each SNP make mild contributions to the phenotype variation. Table **6**  P-values of 22 SNPs in seven genes for testing path coefficientsGeneSEMA3BDNAJC16OBSCNSOX13SRRM5SLC45A4LHFPL2
Genes (13): CREBBP, CSTPP1, PIK3R5, ATP6V1G3, ITPR2, LVRN, RPS21, FAM120AOS, TAF5L, CHUK, MET, EPHB2, SFMBT2

Column: 12864_2016_Article_3169.nxml--Unnamed_1
Genes (7): SRRM5, DNAJC16, LHFPL2, SLC45A4, OBSCN, SOX13, SEMA3B

Column: 12864_2016_Article_3169.nxml--Unnamed_5
Genes (23): CNIH3, ARHGAP27, RNF122, SLC38A1, QKI, PTH1R, CRTAP, ITFG2, PIDD1, PDE1B, NFIC, GAK, SLC18A2, IHH, ST3GAL3, ASCC2, NT5E, HS1BP3, CEP170B, ZNF740, EPHB2, ADAMTS19, HBEGF
